Paper: PMC9166816
Source: Rummagene, which extracts columns of genes from supplementary tables. Genes are given as human symbols even where the study used another organism, and not in the table's order.

Column: 41598_2022_13309_MOESM2_ESM.xlsx-Feuil1-Gene_Symbol
Caption: Supplementary Information 2
Genes (113): LMNA, GPBP1, ARAF, CNOT8, TUBB6, RICTOR, TOB1, RIBC1, PSMC5, CTPS1, ACTG1, PRDX1, HSPA8, PFKM, RFC2, RPS3, TUBA1C, BTG3, CNOT6L, EIF4E2, TUBB3, CNOT9, PRKDC, GPBP1L1, PARK7, HNRNPF, TOB2, TRRAP, RUVBL1, CNOT1, CNOT2, CNOT10, RFC5, MAP7D1, RFC3, HSPB1, MAP7D3, STK38, TUBB4A, MCM7, RAVER1, EIF3D, RPL24, BAG3, CNOT12, NTPCR, TUBA3C, PSMC2, TUBA4A, DNAJA2, SEC16A, HSPA5, RAF1, BAG2, ACTA2, VIM, DYNC1H1, PLEKHA5, CNOT3, PIK3C2A, CAD, NDE1, CCT6A, DNAJB6, YWHAE, ELP1, TRIP13, C9orf40, CDK9, OBI1, EIF3E, AKAP8L, DNAJA1, CEP170, MSH6, IGBP1, YWHAG, IQGAP1, CNOT6, CCT3, MCM3, TUBB2B, PYCR3, CTTN, PSMC3, MTUS1, TUBG1, GID8, TUBB4B, YWHAZ, HSPA1L, ARHGEF2, EEF1A1, NUBP2, CDC73, HNRNPM, MAP4, CNOT7, RUVBL2, TRIM29, TUBB, PPP1R13L, HSPA1B, CNOT11, PSMC6, HSPB8, CCAR2, IQGAP3, PFKP, MAP7, CAMSAP3, PKP3, PFKL
